Paper: PMC5008327
Source: Rummagene, which extracts columns of genes from supplementary tables. Genes are given as human symbols even where the study used another organism, and not in the table's order.

Column: oncotarget-07-21840-s007.xlsx-Supplementary_Table_6-Supplementary_Table_6_References_supporting_the_biological_roles_of_the_candidate_cancer_genes_in_cell_invasion_and_migration_of_tumor
Caption: genes (Figure 2A), 13 have been reported to contribute to cell invasion and migration (**Supplementary Table 6**)
Genes (20): GABRB2, LRRC17, PTK2, NEB, ATRX, ARHGEF10L, NAV1, PXDN, GBE1, PCDHGB1, ALK, NAV3, COL6A6, IPO5, FZD1, SIRPB2, MYH7, RPS13, DTHD1, CHD9

Column: oncotarget-07-21840.nxml--Unnamed_0
Caption: cancer predisposition genes [23] enriched in functional variants in 52 neuroblastoma patients (32 HR-Event3, **1**)  Results from the analysis of the enriched germline variants in 52 neuroblastoma patientsGeneBARD1*AXIN2MC1RCHEK2SLC25A13CD96FHXRRC3APCRAD50BRCA2SLX4FANCMPALB2
Genes (12): APC, SLC25A13, FANCM, SLX4, CHEK2, BRCA2, CD96, AXIN2, FH, MC1R, PALB2, RAD50

Column: oncotarget-07-21840-s004.xlsx-Supplementary_Table_3a-Unnamed_1
Caption: of 444 non-silent somatic changes (median per sample: 17) (Figure 1A and 1B and **Supplementary Table 3**)
Genes (421): SIRPB2, CTNNAL1, TRIM45, SRRD, MTCL2, PRAG1, ADAMTS14, FNDC1, ABCA4, C3orf70, TICAM1, VIPR2, CCDC6, DDX54, NUP160, MARCO, ZFHX3, TAF6L, KRTAP1-5, SSUH2, UTRN, LRRC17, DRC11, COL6A6, ZNF598, NOP14, CEACAM5, RNF24, KCNK18, ALPK1, CENPC, BRME1, SLAMF1, NAV1, L1CAM, COL5A1, ATXN3, CLEC4F, ZNF571, ULK4, SLC7A1, BCKDHB, SMPD1, KRT82, PPWD1, PTEN, CKAP2, TTBK1, MAGI3, TRANK1, RAD9B, CNTN1, FERMT1, GGN, COMMD1, NEB, POU4F2, AASDH, CEP128, OR5F1, SLC4A5, C9orf43, DDX27, SRA1, FLG, ZKSCAN4, INPP5F, SLFN12, LRRC7, HIVEP1, MTMR4, KCNN3, TRIM56, MRTFA, KDM4E, BLTP1, TRPM8, OR1E1, CDH7, ATG4A, KDM1B, TCHH, LURAP1L, FAM171B, CDIPT, ANGPTL3, PIGZ, INKA1, MALRD1, DNAH9, NCKAP1L, OTOG, TMEM217, DENND3, SPATA31H1, ZPBP2, JAKMIP2, DCUN1D4, SLC46A2, WDR6, COL5A2, HTRA1, NPFFR2, PLPP7, ELAPOR1, COLGALT2, KCTD19, CEP290, OSBPL7, MEF2C, CACNA1G, RPS8, KRT72, PXDN, TMEM54, DDIT4L, COL11A1, SWT1, DAAM1, KIAA0040, PPA2, CPLX2, OPA3, OR51Q1, KYNU, PLEC, HRC, ZNF222, KCNQ2, UNC79, SELENBP1, NADK, EP400, TSPAN9, MINPP1, CLK1, ESYT1, SLC24A5, TTN, XIRP2, NR2C2AP, NAV3, SUGP1, POLG, BARD1, ADAMTS17, VKORC1, RBM28, ELP1, IQGAP3, HOMEZ, EPS15L1, IZUMO1, RBM27, ACTMAP, IPO5, DYSF, DTHD1, TENT5D, COL1A1, PTPRO, MADD, PYCR1, GAS2L2, ADNP2, OR10G8, TMEM63C, DVL3, GDF3, ADCY6, CHD9, SLC7A2, RASEF, ZNF430, TET3, SCN2A, EGLN2, ZBTB47, SEMA6C, GNB5, RANBP3, FAM53C, GABRB2, HADHB, DHX36, SYT7, KMT2B, MBOAT4, ARHGAP44, DMBT1, PTPRN, ZNF292, ASTE1, ARHGEF37, DLG5, NELFB, FHOD3, TENM4, RELN, BCAN, SPDL1, KCTD18, OR9Q2, MUC16, HELZ2, PCP2, DCHS1, AACS, RANBP6, MED7, PCDHGB1, ZNF544, NEK10, CFAP221, TMEM41A, NEK9, NOSIP, NLRC5, SELENOS, GIGYF2, RNF112, HAO1, INTS1, ATP8B4, HIF1A, RUNDC3B, TNFRSF19, WEE2, APTX, HECTD3, FZD1, APAF1, IPO7, H2AX, PLIN4, HOXD1, NELL1, ZNF710, FAT3, ZSCAN2, GBE1, CAMSAP2, SLC35B1, EPHB6, MYLK2, PRKD1, DCP1B, EXOC2, BPIFA3, TRIP10, CD163, SYT13, RPL29, CC2D1B, CLCA4, ZNF711, CPSF3, C19orf44, AFF1, FGFR1, ZNF493, DRC10, SLC38A5, FZD7, PREP, LCAT, NBEAL1, MYH7, ZNF208, TEKTL1, CIAO2A, LEMD3, PTK2, UBR3, ANKRD11, ESRRB, NUDT17, EPHB4, CFTR, KRTAP9-9, BUB1B, HSPG2, PCSK9, CABYR, CERK, HNF4A, UGT1A9, BCKDHA, UNC13B, ITSN1, KRT3, NOTCH2, RHBDL1, ARID2, RPS13, KLHL33, IL36R, DHRS7, TBP, ALK, JUP, OR2J3, SOX18, IMPACT, PCGF2, AQP6, LRP6, SMAD5, CUEDC1, TULP2, CDK12, TUBB6, SCML4, PTPRB, STBD1, CTNS, TAB3, EFNB2, DTX3, ENTREP1, TMEM107, ADD2, SUPT6H, ZNF415, TMPRSS4, PDHA1, ADCY3, CST3, AKAP11, GCNT4, SCO2, CEP164, ZNF845, SPRR2A, TPCN1, ZNF565, ERCC6, STX6, NOBOX, GPR25, OR52B2, TRIM46, ADH6, TYRO3, KRTAP5-5, NLE1, PCDHGA11, PHLPP1, PHGDH, CRNN, ATG14, KIAA0232, ERBB3, WDR19, HFM1, SERPINF1, PREPL, UBXN1, TCP11, OR10G3, AHNAK, CENPP, PORCN, KLHL26, RFX7, NIPBL, EFHB, SLC9A9, SFI1, ZNF14, OTOGL, MTF2, LCE4A, ZNF449, ASPHD2, CYP4X1, RASGRF1, APBA1, RSPO4, URB2, PTPRJ, MAGEC1, COBL, LINGO2, ZBTB33, ARHGEF10L, GPR45, CNNM4, IFT172, SLIT3, TLE1, UBXN11, TNNT1, CH25H, PDCD11, SLC23A3, C11orf96, IGSF22, HHIP, GATAD2A, SIAE, CPLANE1, OR1F1, KRT26, SEC14L4, PYM1, KCTD10, PTPRQ, S1PR4, SPECC1, PRR5L, SH3TC2, KAT8, PBRM1, LLGL2, OVGP1, TDRD7, QRICH2, TBK1, BOC, APBB1

Column: oncotarget-07-21840-s004.xlsx-Supplementary_Table_3b-Unnamed_1
Caption: of 444 non-silent somatic changes (median per sample: 17) (Figure 1A and 1B and **Supplementary Table 3**)
Genes (54): ATG4A, ALK, ELP1, ANKRD11, KMT2B, GBE1, CEP164, ZFHX3, EPHB4, RPS13, CD163, RBM27, HTRA1, SLIT3, IPO5, OSBPL7, PTK2, ADCY10, ARHGEF10L, EP400, GABRB2, UBR3, TAB3, ATRX, NAV1, NEB, LRRC17, COL1A1, SIRPB2, LLGL2, PREPL, PTPRB, CC2D1B, COL6A6, CPLANE1, CHD9, AKAP11, IGSF22, TENM4, SIAE, GCNT4, PXDN, C9orf43, RASGRF1, RET, DTHD1, KRTAP9-9, DMBT1, NAV3, MYH7, NIPBL, NBEAL1, PCDHGB1, FZD1

Column: oncotarget-07-21840-s004.xlsx-Supplementary_Table_3c-Unnamed_2
Caption: of 444 non-silent somatic changes (median per sample: 17) (Figure 1A and 1B and **Supplementary Table 3**)
Genes (117): UBR3, ASPHD2, PTPRB, DMBT1, GABRB2, MYLK2, SRA1, MYH7, SELENBP1, PREPL, SLC7A1, DTHD1, FZD1, HTRA1, TRIP10, SIRPB2, AHNAK, FHOD3, CNNM4, PTEN, NIPBL, INTS1, CD163, SMPD1, DCHS1, RET, PXDN, ELP1, TSPAN9, NCKAP1L, SCN2A, ITSN1, CTNNAL1, SMAD5, XIRP2, UNC79, TYRO3, HNF4A, SUGP1, PCDHGB1, STX6, PTPRO, SYT13, LRP6, L1CAM, ZSCAN2, GBE1, LRRC17, SRRD, UNC13B, DHRS7, NBEAL1, ATP8B4, KCTD10, HECTD3, PTK2, ALPK1, COL5A2, HIVEP1, DCUN1D4, RPS13, NAV3, APTX, VIPR2, RASGRF1, PYCR1, LINGO2, ALK, NAV1, HADHB, SH3TC2, CDIPT, ZNF711, TULP2, POLG, TAB3, AKAP11, FZD7, IPO5, SOX18, PTPRQ, OR1F1, SLIT3, AFF1, NADK, KAT8, TBK1, SIAE, LLGL2, DYSF, KCNK18, CHD9, ZKSCAN4, CH25H, TDRD7, GCNT4, ADCY3, NELL1, ADCY6, ATRX, OSBPL7, FGFR1, COLGALT2, TNFRSF19, NEB, MTF2, PPA2, TENM4, KDM1B, CPLX2, ANGPTL3, ERBB3, RUNDC3B, RAD9B, ZFHX3, COL6A6, ARHGEF10L

Column: oncotarget-07-21840-s008.xlsx-Supplementary_Table_7-Unnamed_2
Caption: risk compared to control populations (Table 1, Supplementary Figure 6, Supplementary Table 1 and **7**)
Genes (13): FANCM, AXIN2, BRCA2, PALB2, FH, SLC25A13, XRCC3, MC1R, APC, SLX4, BARD1, CHEK2, RAD50
